Gene lists read by software from the paper's tables and supplementary files (Rummagene). Names were converted to human gene symbols, whatever the organism studied; row order is not kept.

Genes (342): AARS2, ABCB10, ABCB7, ACACA, ACAD9, ACADM, ACADSB, ACADVL, ACAT1, ACO2, ACOT1, ACOT13, ACOT9, ACSF3, ACSS1, ACTG1, AFG3L2, AIFM1, AK3, AK4, AKAP1, ALAS1, ALDH18A1, ALDH1L2, ALDH4A1, ALDH5A1, ALDH6A1, ALDH7A1, ANGEL2, ARGLU1, ATAD3A, ATP5F1A, ATP5F1B, ATP5F1C, ATP5MF-PTCD1, ATP5PB, ATP5PD, ATP5PF, ATP5PO, ATPAF1, AUH, BCKDHA, C1QBP, C1orf35, CARS2, CBR4, CDK5RAP1, CLPB, CLPP, CLPX, CLYBL, COQ5, COQ8A, COQ8B, COX4I1, COX5A, COX5B, CS, DARS2, DBT, DCXR, DDX28, DHRS2, DHX30, DLD, DLST, DNAJA3, DUT, DVL2, DVL3, EARS2, ECH1, ECHDC1, ECHS1, ECI2, EEF1A1, ELAC2, EPB41L2, ERAL1, ETFA, ETFB, EXD2, FARS2, FASTKD2, FASTKD5, FECH, FKBP8, FLNA, FPGS, GAPDH, GATB, GATC, GCDH, GFM1, GFM2, GLS, GLUD1, GPT2, GRPEL1, GRPEL2, GRSF1, GSTK1, GTPBP10, GTPBP3, GTPBP6, GUF1, H1-0, H1-2, H1-3, H1-4, HADH, HADHA, HAGH, HARS2, HDHD5, HIBCH, HMGN2, HNRNPA1, HNRNPC, HNRNPU, HSD17B10, HSDL2, HSPA1A, HSPA9, HSPD1, HSPE1, IARS2, IBA57, IDH2, IDH3A, IDH3B, IMMT, IRS4, KARS1, KGD4, KYAT3, L2HGDH, LARS2, LETM1, LIG3, LOC102724023, LONP1, LRPPRC, LRSAM1, LUC7L2, LYRM2, LYRM7, MACROD1, MARS2, MAVS, MCCC1, MCCC2, MDH2, ME2, METTL15, METTL17, MGME1, MIEF1, MKI67, MMAB, MMUT, MRM3, MRPL1, MRPL10, MRPL11, MRPL12, MRPL20, MRPL21, MRPL24, MRPL28, MRPL3, MRPL32, MRPL4, MRPL40, MRPL41, MRPL42, MRPL44, MRPL45, MRPL46, MRPL47, MRPL48, MRPL58, MRPL9, MRPS15, MRPS18B, MRPS2, MRPS22, MRPS23, MRPS25, MRPS26, MRPS27, MRPS28, MRPS30, MRPS31, MRPS34, MRPS35, MRPS5, MRPS6, MRPS7, MRPS9, MRRF, MTERF1, MTERF2, MTFR1, MTG1, MTHFD1L, MTHFD2, MTIF2, MTNAP1, MTO1, MTPAP, MTRF1, MTRFR, MTX3, MYH9, NADK2, NDUFA10, NDUFA12, NDUFA6, NDUFA7, NDUFA9, NDUFAF1, NDUFAF2, NDUFAF4, NDUFAF5, NDUFS1, NDUFS2, NDUFS3, NDUFS6, NDUFS7, NDUFS8, NDUFV2, NDUFV3, NFS1, NIPSNAP1, NME4, NNT, NOA1, NONO, NSUN2, NT5DC2, NUDT19, NUDT8, OAT, OCIAD1, OXCT1, OXSM, PAM16, PARP1, PC, PCCA, PCK2, PCMT1, PDE12, PDHA1, PDHX, PDK1, PDK2, PDK3, PDPR, PDSS2, PHB1, PHB2, PITRM1, PMPCA, PMPCB, PNPLA8, PNPT1, POLDIP2, POLG, POLRMT, PPA2, PPIF, PPTC7, PRDX3, PREPL, PRKAR2A, PRORP, PRP4K, PRR11, PTCD3, PTGR3, PTPMT1, PUS1, PYCR1, PYCR2, QRSL1, RARS2, RBFA, RPL11, RPS27A, RPUSD3, SARS2, SDE2, SDHA, SHMT2, SLC25A5, SLC25A6, SON, SRRM1, SRRM2, SSBP1, STOML2, SUCLA2, SUCLG1, SUCLG2, SUPV3L1, TACO1, TARS2, TCOF1, TDRKH, TEFM, TFAM, TFB2M, THNSL1, TIMM44, TIMM50, TMPO, TOMM22, TOMM70, TOP3A, TRAK1, TRAP1, TRMT10C, TRMT2B, TRMT5, TSFM, TTF1, TUFM, TWNK, UQCC2, UQCRC1, UQCRC2, USP30, VARS2, VDAC2, VIM, VWA8, WARS2, YARS2, ZC3HAV1, ZCCHC17
Column: EMBR-20-e48101-s005.xlsx-LFQ_quantification-Gene_names_primary
Caption: were further analyzed by LC‐MS/MS mass spectrometry. The proteins of TEFM‐BioID are listed in **Dataset EV1**  Dataset EV1  Click here for additional data file

Paper: PMC6549021
